Source: Rummagene, which extracts columns of genes from supplementary tables. Genes are given as human symbols even where the study used another organism, and not in the table's order.

Genes (30): CREB3L4 FANCM HAND1 LTBP2 MCC NKX3-1 NMUR2 OAS2 PCSK5 PDK3 PFKFB2 PIF1 PMPCB PRKG2 PTGER1 RAB5C RAC2 RHOB SFPQ SKIL SLC2A2 SLC5A5 SOCS5 SRCAP TRAP1 UBE2I ZFP14 ZNF143 ZNF165 ZSCAN25
Column: 12864_2024_10508_MOESM4_ESM.xlsx-Sheet1-Unnamed_889

Genes (30): DEAF1 FARS2 HDGFL2 LTF MCCC1 NKX6-2 NNT OAT PCSK6 PDK4 PFKFB3 PIK3C2A PNCK PRKX PTK2B RAB6A RAD17 RHOBTB1 SGO1 SKOR1 SLC2A3 SLC8B1 SOCS6 SRPK2 TRIB1 UBE2K ZFP37 ZNF165 ZNF175 ZSCAN30
Column: 12864_2024_10508_MOESM4_ESM.xlsx-Sheet1-Unnamed_890

Genes (29): E2F1 FARSB HDGFL3 LVRN MCFD2 NHERF1 NOS1 NPAS1 OBSCN PCSK7 PDPK1 PFKFB4 PIK3C2B POFUT1 PRP4K PTPN2 RAB6B RAD50 RHOBTB3 SGSM1 SKOR2 SLC2A4 SOCS7 STK10 TRIB2 UBE2R2 ZFP62 ZNF175 ZNF18
Column: 12864_2024_10508_MOESM4_ESM.xlsx-Sheet1-Unnamed_891

Genes (29): E2F8 FAT2 HES2 LYAR MCM2 NOS2 NR1I3 OGDH PCSK9 PDSS1 PFKL PIK3C2G POFUT2 PRPS1 RAB7A RAD51 RHOD S100A12 SH2B2 SLC2A7 SLC9B2 SLPI SOS2 STK11 TRIO UCK1 ZFP92 ZNF18 ZNF180
Column: 12864_2024_10508_MOESM4_ESM.xlsx-Sheet1-Unnamed_892

Genes (29): EGR2 FAXDC2 HES3 MAN1A1 MCPH1 NPC1 NR2E1 OGDHL PDE10A PDSS2 PFKM PIK3C3 POMGNT2 PSKH1 RAB7B RAD51B RHOG S100A13 SH2B3 SLC34A1 SLIT2 SLX4 SOST STK17A TRIT1 UCK2 ZFPM2 ZNF180 ZNF197
Column: 12864_2024_10508_MOESM4_ESM.xlsx-Sheet1-Unnamed_893

Genes (28): EHMT2 FBLIM1 HES7 MAN1A2 MCTP1 NPC1L1 NR2F1 OGFOD1 PDE11A PDXK PFKP PIK3CA POMT1 PSMC1 RAB8A RAD51D RHOH S100A8 SH3BP4 SLC35B2 SLK SMAD1 STK17B TRPM6 UHMK1 ZHX1 ZNF197 ZNF213
Column: 12864_2024_10508_MOESM4_ESM.xlsx-Sheet1-Unnamed_894

Genes (29): ELK4 FBLN1 HIF3A MAN1C1 MCTP2 NPC2 NR2F6 OGFOD2 PDE12 PDZRN3 PGK1 PIK3CB POMT2 PSMC2 RAB8B RAD54B RHOJ S1PR2 SH3PXD2A SLC35D3 SMAD1 SMAD2 SPATA13 STK24 TRPM7 ULK1 ZHX2 ZNF213 ZNF219
Column: 12864_2024_10508_MOESM4_ESM.xlsx-Sheet1-Unnamed_895

Genes (29): ELL3 FBLN2 HNF4A MAN2A1 MDM2 NPR1 NRL OGFOD3 PDE1A PEAK1 PGK2 PIK3CD PP2D1 PSMC6 RAB9A RAD54L RHOQ SCT SH3RF2 SLC35E1 SMAD2 SMAD3 SPDYA STK26 TTBK1 ULK2 ZHX3 ZNF219 ZNF23
Column: 12864_2024_10508_MOESM4_ESM.xlsx-Sheet1-Unnamed_896

Genes (29): ESRRA FBLN5 HOXA11 MAN2A2 ME1 NPR2 OGT OVOL1 PDE1C PELI1 PGLYRP2 PIK3CG PPA2 PSTK RAB9B RALA RHOT1 SCUBE3 SHC3 SLC35E2B SMAD3 SMAD4 SPINK1 STK3 TTBK2 ULK4 ZIC2 ZNF23 ZNF232
Column: 12864_2024_10508_MOESM4_ESM.xlsx-Sheet1-Unnamed_897

Genes (29): ETV7 FBLN7 HOXA4 MAN2B1 ME2 NQO2 OLA1 PATZ1 PDE2A PELI2 PGS1 PIK3R4 PPEF1 PTK2 RABL3 RALB RHOU SEMA3B SHOC2 SLC35E4 SMAD4 SMAD5 SPINK2 STK31 TTF2 UPF1 ZIC3 ZNF232 ZNF239
Column: 12864_2024_10508_MOESM4_ESM.xlsx-Sheet1-Unnamed_898

Genes (28): FBN1 FEZF2 HOXA7 MAN2B2 MEGF6 NR1H4 OPA1 PDE3A PELI3 PER3 PHKG2 PIKFYVE PPEF2 PTK7 RAC1 RAN RHOV SEMA3F SHPRH SLC38A3 SMAD6 SPINK5 STK32A TTK VCP ZIC5 ZNF239 ZNF248
Column: 12864_2024_10508_MOESM4_ESM.xlsx-Sheet1-Unnamed_899

Genes (29): FBN2 FOXA1 HOXB3 MAN2C1 MELK NR2F2 ORC1 PDE3B PEMT PHOX2A PI4K2A PIM2 PPIA PTPA RAC2 RAP1A RIMKLA SEMA4C SIAH1 SLC39A1 SMAD7 SMARCB1 SPINT1 STK32B TTLL9 VPS4B ZKSCAN5 ZNF248 ZNF3
Column: 12864_2024_10508_MOESM4_ESM.xlsx-Sheet1-Unnamed_900

Genes (29): FBP1 FOXA3 HOXB7 MAP3K1 MELTF NRK P2RX1 PDE4B PFKFB1 PI4K2B PIM3 PITX3 PPIB PYGL RAD17 RAP1B RIOK1 SEMA6B SIAH2 SLC39A13 SMAD9 SMCHD1 SPINT2 STK32C TWF1 VRK1 ZKSCAN7 ZNF3 ZNF300
Column: 12864_2024_10508_MOESM4_ESM.xlsx-Sheet1-Unnamed_901

Genes (29): FBXL19 FOXC2 HOXC10 MAP3K13 MEP1A NSF P2RX3 PDE4D PFKFB2 PIF1 PIP4K2A POLR2A PPIC QRSL1 RAD50 RAP2C RIOK2 SERPINE1 SIK1 SLC39A2 SMARCA1 SNCA SPOCK1 STK33 TXK VRK2 ZMIZ1 ZNF300 ZNF319
Column: 12864_2024_10508_MOESM4_ESM.xlsx-Sheet1-Unnamed_902

Genes (29): FBXL5 FOXJ2 HOXC12 MAP3K20 MEP1B NT5C1A P2RX4 PDE5A PFKFB3 PIGU PIP4K2B PPID PRDX5 RAB10 RAD51 RAPGEF4 RIOK3 SH2B1 SIKE1 SLC39A4 SMARCA4 SNF8 SPRED1 STK35 TYK2 VRK3 ZMIZ2 ZNF319 ZNF322
Column: 12864_2024_10508_MOESM4_ESM.xlsx-Sheet1-Unnamed_903

Genes (29): FBXO11 FOXK2 HOXC13 MAP3K7 METAP1 NT5C2 P2RX5 PDE6A PFKFB4 PIK3C2A PIP4K2C PPIE RAB12 RAD51B RARG RARS2 RIPK1 SHANK1 SIRT1 SLC39A5 SMARCA5 SNRNP200 SPRY2 STK36 TYRO3 VWA8 ZMYND8 ZNF322 ZNF329
Column: 12864_2024_10508_MOESM4_ESM.xlsx-Sheet1-Unnamed_904

Genes (29): FBXO39 FOXS1 HOXC8 MARK1 METAP1D NT5C3A P2RX6 PDE6C PFKL PIK3C2B PIP5K1A PPIF RAB14 RAD51D RASEF RBL1 RIPK2 SHC1 SIRT2 SLC39A7 SMARCAD1 SNRPA SPRY4 STK39 UBA1 WARS2 ZNF140 ZNF329 ZNF333
Column: 12864_2024_10508_MOESM4_ESM.xlsx-Sheet1-Unnamed_905

Genes (29): FBXO40 GATA1 HOXD11 MARK2 METAP2 NHERF2 NT5E P2RX7 PDE6H PFKM PIK3C2G PIP5K1B PPIH RAB15 RAD54B RASL10A RELB RIPK4 SIT1 SLC39A9 SMARCAL1 SNX1 SPX STK4 UBA2 WEE1 ZNF146 ZNF333 ZNF34
Column: 12864_2024_10508_MOESM4_ESM.xlsx-Sheet1-Unnamed_906

Genes (29): FCHSD2 GATAD1 HOXD12 MASP1 MEX3A NTRK1 P3H1 PDE7A PFKP PIK3C3 PIP5K1C PPIL2 RAB17 RAD54L RASL10B RFX1 RIT1 SKAP1 SLC44A2 SMARCB1 SNED1 SNX16 SRC STK40 UBA6 WEE2 ZNF148 ZNF34 ZNF35
Column: 12864_2024_10508_MOESM4_ESM.xlsx-Sheet1-Unnamed_907

Genes (29): FECH GFI1B HOXD13 MASP2 MEX3B NTRK2 P3H2 PDE7B PGK1 PIK3CA PIP5KL1 PPIL3 RAB19 RALA RASL11A RND1 RNF10 SKOR2 SLC4A11 SMARCE1 SNW1 SNX2 SRGAP1 STKLD1 UBE2A WNK2 ZNF174 ZNF35 ZNF354A
Column: 12864_2024_10508_MOESM4_ESM.xlsx-Sheet1-Unnamed_908

Genes (29): FER GMEB1 HSF1 MAST1 MEX3C NTRK3 P4HA1 PDE8A PGK2 PIK3CB PKDCC PPIL4 RAB1A RALB RASL11B RND2 RUVBL2 SLC12A2 SLC4A2 SMC1A SNX33 SNX6 SRGAP2 STRADA UBE2B WNK3 ZNF182 ZNF354A ZNF358
Column: 12864_2024_10508_MOESM4_ESM.xlsx-Sheet1-Unnamed_909

Genes (29): FER1L5 GTF2A1 HSF5 MAST2 MEX3D NUAK1 P4HA2 PDE8B PGM2L1 PIK3CD PKMYT1 PPM1A RAB20 RAN RASL12 RND3 SCRT1 SLC12A4 SLC4A9 SMC1B SNX8 STAP1 STRADB STUB1 UBE2C WNK4 ZNF189 ZNF358 ZNF362
Column: 12864_2024_10508_MOESM4_ESM.xlsx-Sheet1-Unnamed_910

Genes (29): FER1L6 HAND1 JUNB MAST3 MFNG NUAK2 P4HA3 PDE9A PGS1 PIK3CG PKN2 PPM1B RAB21 RAP1A RBKS ROCK1 SHOX2 SLC12A6 SLC51B SMC2 SNX9 STC1 STYK1 TAOK2 UBE2D2 WRN ZNF2 ZNF362 ZNF382
Column: 12864_2024_10508_MOESM4_ESM.xlsx-Sheet1-Unnamed_911

Genes (29): FERMT2 HES2 KAT7 MAT1A MGAT5 NUBP1 PACSIN2 PDP1 PHF8 PIK3R4 PKN3 PPM1H RAB22A RAP1B RECQL5 ROCK2 SLC12A7 SLC52A2 SMC3 SOD1 SOX4 STC2 SUCLA2 TAP2 UBE2D4 WRNIP1 ZNF202 ZNF382 ZNF384
Column: 12864_2024_10508_MOESM4_ESM.xlsx-Sheet1-Unnamed_912

Genes (29): FES HES3 KLF1 MAT2A MGAT5B NUBPL PAICS PDXP PHKG2 PIKFYVE PLK2 PPM1J RAB23 RAP2C REM1 ROR1 SLC5A1 SLC67A1 SMC5 SOD2 SP1 STIM1 SUCLG2 TGFB1 UBE2E2 XRCC2 ZNF217 ZNF384 ZNF404
Column: 12864_2024_10508_MOESM4_ESM.xlsx-Sheet1-Unnamed_913

Genes (29): FGD1 HES7 LHX8 MATN1 MGP NVL PAK2 PEPD PHYKPL PIM2 PLK3 PPM1L RAB26 RAPGEF4 RERG ROR2 SLC25A5 SLC5A4 SMC6 SORD SREBF1 STK11 SWAP70 TGFBR3L UBE2E3 XRCC6 ZNF24 ZNF404 ZNF526
Column: 12864_2024_10508_MOESM4_ESM.xlsx-Sheet1-Unnamed_914

Genes (29): FGD2 HIF3A LMNB1 MATN2 MGRN1 OAS2 PAK3 PFKFB1 PI4K2A PIM3 PLXNA1 PPME1 RAB27A RARS2 RERGL ROS1 SLC26A9 SLC6A9 SMG1 SOX10 STAT6 STRADA SYK TIMM50 UBE2F XYLB ZNF25 ZNF526 ZNF558
Column: 12864_2024_10508_MOESM4_ESM.xlsx-Sheet1-Unnamed_915

Genes (28): FGD3 HNF4A MATN3 MIB1 OAT PAK4 PFKFB2 PI4K2B PIP4K2A PLXNA2 PPP1CC RAB27B RASEF RFC1 RP2 SLC27A2 SLC9A5 SMG5 SOX13 STRADB SYN1 TBR1 TLR1 UBE2G2 YARS2 ZNF260 ZNF558 ZNF565
Column: 12864_2024_10508_MOESM4_ESM.xlsx-Sheet1-Unnamed_916

Genes (28): FGD5 HNRNPD MATN4 MICAL3 OBP2B PAK5 PFKFB3 PIAS1 PIP4K2B PLXNA4 PPP2CA RAB28 RASL10A RFC2 RPS6KA1 SLC2A13 SLC9A8 SMG6 SOX6 STX4 SYN2 TBX1 TLR6 UBE2H YES1 ZNF263 ZNF565 ZNF575
Column: 12864_2024_10508_MOESM4_ESM.xlsx-Sheet1-Unnamed_917

Genes (28): FGD6 HOXA11 MATR3 MICALL1 OBSCN PAK6 PFKFB4 PIAS2 PIP4K2C PLXNB1 PPP2CB RAB29 RASL10B RFC4 RPS6KA2 SLC6A4 SMYD3 SP4 STX7 SV2C SYN3 TBX2 TLR9 UBE2I YTHDC2 ZNF280C ZNF575 ZNF579
Column: 12864_2024_10508_MOESM4_ESM.xlsx-Sheet1-Unnamed_918

Genes (28): FGFR1 HOXA4 MBD1 MICALL2 OGDH PAM PGAM1 PIAS4 PIP5K1A PLXNB3 PPP2R5A RAB2A RASL11A RFC5 RPS6KA3 SLC9A1 SNAI1 SPATA18 STX8 SVOP TAOK1 TBX6 TNFSF9 UBE2K ZNF280D ZNF579 ZNF599 ZRANB3
Column: 12864_2024_10508_MOESM4_ESM.xlsx-Sheet1-Unnamed_919

Genes (28): AARS2 FGFR2 HOXA7 MBNL1 MICU1 NHERF1 OGDHL PAN3 PGAM2 PIGA PIP5K1B PLXNC1 PPP2R5D RAB30 RASL11B RFK RPS6KA4 SNAI2 SPATA24 STXBP5 TAOK3 TAP2 TCF7 TRAF3IP2 UBE2R2 ZNF281 ZNF599 ZNF614
Column: 12864_2024_10508_MOESM4_ESM.xlsx-Sheet1-Unnamed_920

Genes (28): ABCB10 FGFR3 HOXB3 MBNL2 MICU2 OGFOD1 PANK1 PGAP1 PIGB PIP5K1C PMS1 PPP3CA RAB31 RASL12 RHEB RPS6KA5 SLF1 SNAPC1 SPPL2A STXBP5L TARS2 TEAD3 TMC6 TRAF6 UCK1 ZNF287 ZNF614 ZNF623
Column: 12864_2024_10508_MOESM4_ESM.xlsx-Sheet1-Unnamed_921

Genes (28): ABCB6 CDC50A FGFR4 HOXB7 MBNL3 MICU3 OGFOD2 PANK3 PGAP3 PIGF PIP5KL1 PMS2 PPP3CB RAB33A RBKS RHEBL1 RPS6KA6 SLPI SNAPC3 SPPL2B STYX TBCK TFAP4 TRIP6 UCK2 ZNF292 ZNF623 ZNF672
Column: 12864_2024_10508_MOESM4_ESM.xlsx-Sheet1-Unnamed_922

Genes (29): ABCB8 FGG HOXC10 LONP1 MBTD1 MID1 OGFOD3 PANK4 PGC PIGN PKDCC PMVK PPP3CC RAB37 RECQL5 RHOA RPS6KB1 SLX4 SOS2 SPPL3 SUZ12 TCP1 TFDP1 TMEM41B TSPAN4 UHMK1 ZNF317 ZNF672 ZNF691
Column: 12864_2024_10508_MOESM4_ESM.xlsx-Sheet1-Unnamed_923

Genes (29): ABCC10 FHL1 HOXC12 MAF1 MCC MID2 OLA1 PAPOLA PGLYRP2 PIGO PKMYT1 PNCK PPP3R1 RAB38 REM1 RHOB RPS6KB2 SMAD1 SOX1 SPTBN5 SYDE1 TDG THAP11 TOMM40 TTR ULK1 ZNF33B ZNF691 ZNF692
Column: 12864_2024_10508_MOESM4_ESM.xlsx-Sheet1-Unnamed_924

Genes (29): ABCC3 FHL2 HOXC13 MAFG MCCC1 MIPEP OPA1 PAPOLG PGPEP1L PIGP PKN2 PNPLA3 PPP6C RAB39A RERG RHOBTB1 RPS6KC1 SMAD2 SOX10 SQSTM1 TAB1 TEC TOMM40L TWIST1 UCN2 ULK2 ZNF341 ZNF692 ZNF7
Column: 12864_2024_10508_MOESM4_ESM.xlsx-Sheet1-Unnamed_925

Genes (29): ACOT12 FHL5 HOXC8 MCFD2 MED8 MIS18A OPN5 PAPSS1 PHEX PIGQ PKN3 POLA1 PPT1 RAB3B RERGL RHOBTB3 RPS6KL1 SMAD3 SOX11 SRGAP2 TAF3 TEK TOMM70 UHRF1 ULK4 USP15 ZNF366 ZNF7 ZNF76
Column: 12864_2024_10508_MOESM4_ESM.xlsx-Sheet1-Unnamed_926

Genes (29): ACVR1B FICD HOXD11 MCM2 MEIS3 MKRN1 ORC1 PAPSS2 PHKA1 PIGW PLA2G2D POLR2D PPTC7 RAB3C RFC1 RHOD RRAGA SMAD5 SOX12 SRM TAGAP TESK1 TRIAP1 UPF1 USF1 USP33 ZNF367 ZNF76 ZNF768
Column: 12864_2024_10508_MOESM4_ESM.xlsx-Sheet1-Unnamed_927

Genes (29): ADCY6 FIGN HOXD12 MCPH1 MEOX2 MKRN3 ORC4 PARS2 PHLPP1 PIGZ PLEKHA8 POPDC2 PPWD1 RAB40C RFC2 RHOG RRAGB SMAD6 SOX13 SRPX2 TAL1 TESK2 TRPM4 USF2 VCP VEGFB ZNF408 ZNF768 ZNF786
Column: 12864_2024_10508_MOESM4_ESM.xlsx-Sheet1-Unnamed_928

Genes (29): AKT2 FIGNL1 HOXD13 MCTP1 MLLT10 MMP12 OSBP2 PBK PHLPP2 PIK3C2A PLK2 POR PRCP RAB43 RFC4 RHOH RRAGD SMAD7 SOX14 SRRM4 TANK TEX14 VDAC1 VGF VPS4B ZBTB1 ZNF41 ZNF786 ZNF821
Column: 12864_2024_10508_MOESM4_ESM.xlsx-Sheet1-Unnamed_929

Genes (28): ATAD1 FKBP7 HSF1 MCTP2 MME MNT OSBPL10 PC PHOSPHO1 PIK3C2B PLK3 PPCDC PRDM16 RAB5C RFC5 RHOJ RRAS2 SMARCA4 SOX17 SSBP1 TBC1D1 TGFBR1 VRK1 WFIKKN1 ZBTB14 ZNF410 ZNF821 ZNF853
Column: 12864_2024_10508_MOESM4_ESM.xlsx-Sheet1-Unnamed_930

Genes (28): ATP13A2 FKBP9 HSF5 MDM2 MMEL1 MSH4 OSBPL1A PCCA PIF1 PIK3C2G PLXNA1 PPIP5K1 PRDM2 RAB6A RFK RHOQ RRM1 SMC6 SOX2 ST6GAL1 TBC1D12 TGFBR2 VRK2 WNT10B ZBTB17 ZNF423 ZNF853 ZNF891
Column: 12864_2024_10508_MOESM4_ESM.xlsx-Sheet1-Unnamed_931

Genes (28): ATP1A3 FLT1 JUNB ME1 MMP11 MTERF3 OSBPL3 PCK1 PIGL PIK3C3 PLXNA2 PPIP5K2 PRDM6 RAB6B RHEB RHOT1 RTCA SMG5 SOX21 ST8SIA3 TBC1D13 THG1L VRK3 WNT3A ZBTB24 ZNF438 ZNF891 ZSCAN10
Column: 12864_2024_10508_MOESM4_ESM.xlsx-Sheet1-Unnamed_932

Genes (27): ATP2A2 FLT3 KAT7 ME2 MMP13 MTERF4 OSBPL5 PCK2 PIK3CA PIP PLXNA4 PRDM7 PRIM1 RAB7A RHEBL1 RHOU RTCB SMG6 SOX3 STARD3NL TBC1D15 TIE1 VWA8 ZBTB25 ZNF445 ZSCAN10 ZSCAN25
Column: 12864_2024_10508_MOESM4_ESM.xlsx-Sheet1-Unnamed_933

Genes (27): BCS1L FLT4 KLF1 MEGF6 MMP15 MUTYH OSBPL7 PCYOX1 PIK3CB PITRM1 PLXNB1 PREP PRKAA2 RAB7B RHOA RHOV RUNX1 SMTNL2 SOX30 STAT1 TBC1D2 TK2 WARS2 ZBTB32 ZNF467 ZSCAN25 ZSCAN30
Column: 12864_2024_10508_MOESM4_ESM.xlsx-Sheet1-Unnamed_934

Genes (26): BRSK1 FLYWCH1 LHX8 MELK MMP16 MXD3 OSBPL8 PDE10A PIK3CD PIWIL1 PLXNB3 PREPL PRKACA RAB8A RHOB RIMKLA RUNX2 SMYD2 SOX5 STAT3 TBC1D22A TKFC WEE1 ZBTB39 ZNF483 ZSCAN30
Column: 12864_2024_10508_MOESM4_ESM.xlsx-Sheet1-Unnamed_935

Genes (25): CAMK1 FMO4 LMNB1 MELTF MMP17 MYF6 OTC PDE11A PIK3CG PIWIL2 PLXNC1 PRKAA2 PRKACB RAB8B RHOBTB1 RIOK1 RUNX3 SMYD3 SOX6 STAT4 TBC1D24 TLK1 WEE2 ZBTB48 ZNF484
Column: 12864_2024_10508_MOESM4_ESM.xlsx-Sheet1-Unnamed_936

Genes (24): CARNS1 FMO5 MEP1A MMP19 NEUROD4 P2RX1 PDE2A PIK3R4 PLA2G12B PMS1 PRKACA PRKAG1 RAB9A RHOBTB3 RIOK2 RUVBL1 SMYD4 SOX7 STAT5B TBC1D25 TLK2 WNK2 ZBTB7B ZNF496
Column: 12864_2024_10508_MOESM4_ESM.xlsx-Sheet1-Unnamed_937

Genes (24): CCT3 FNTB MEP1B MMP2 NFAT5 P2RX3 PDE4B PIKFYVE PLA2G2A PMS2 PRKACB PRKAG2 RAB9B RHOD RIOK3 RYK SNAI1 SOX9 STC1 TBC1D30 TNIK WNK3 ZBTB8B ZNF510
Column: 12864_2024_10508_MOESM4_ESM.xlsx-Sheet1-Unnamed_938

Genes (23): CCT4 METAP1 MMP20 NFYC P2RX4 PDE4D PIM2 PLA2G2C PMVK PRKAG1 PRKAG3 RABL3 RHOG RIPK1 SAR1A SNX10 SP110 STC2 TBC1D7 TNK2 WNK4 ZFP90 ZNF516
Column: 12864_2024_10508_MOESM4_ESM.xlsx-Sheet1-Unnamed_939

Genes (24): CCT5 FOXP1 METAP1D MMP24 NKX2-1 P2RX5 PDE6H PIM3 PLA2G2D PNCK PRKAG3 PRKAR1A RAC1 RHOH RIPK2 SARS2 SNX12 SP2 STIL TBC1D9 TOP2A WRN ZGPAT ZNF518A
Column: 12864_2024_10508_MOESM4_ESM.xlsx-Sheet1-Unnamed_940

Genes (24): CCT7 FOXP2 METAP2 MMP25 NKX3-1 P2RX6 PDGFRA PIP4K2A PLA2G4A PNP PRKAR1B PRKCA RAC2 RHOJ RIPK4 SBK1 SNX9 SP3 STK10 TBCK TOP2B WRNIP1 ZIC1 ZNF518B
Column: 12864_2024_10508_MOESM4_ESM.xlsx-Sheet1-Unnamed_941

Genes (24): CDK11B FOXP3 METTL3 MMP27 NKX6-2 P2RX7 PDGFRB PIP4K2B PLA2G4D PNPLA3 PRKAR2A PRKCB RAD17 RHOQ RIT1 SCYL2 SOCS5 SP4 STK26 TCF23 TOR2A XRCC2 ZIC4 ZNF521
Column: 12864_2024_10508_MOESM4_ESM.xlsx-Sheet1-Unnamed_942

Genes (24): CDK17 FOXP4 METTL5 MMP28 NPAS1 P3H1 PDIK1L PIP4K2C PLA2G4E POLR1B PRKAR2B PRKCD RAD50 RHOT1 RND1 SCYL3 SOD1 SP5 STK3 TCL1A TP53RK XRCC6 ZNF10 ZNF536
Column: 12864_2024_10508_MOESM4_ESM.xlsx-Sheet1-Unnamed_943

Genes (25): CHD4 FOXRED2 LONP1 MEX3A MMP7 NR1I3 P3H2 PDK2 PIP5K1A PLA2G4F POLR2B PRKCA PRKCE RAD51 RHOU RND2 SEPHS1 SORL1 SP6 STK4 TCL1B TPK1 XYLB ZNF133 ZNF554
Column: 12864_2024_10508_MOESM4_ESM.xlsx-Sheet1-Unnamed_944

Genes (24): CHD8 CRIPTO FPGS MADD MEX3B MMP8 NR2E1 P4HA1 PDK3 PIP5K1B PLA2G5 POPDC2 PRKCB PRKCH RAD51B RHOV RND3 SOX9 SP7 STOM TRAP1 YARS2 ZNF134 ZNF566
Column: 12864_2024_10508_MOESM4_ESM.xlsx-Sheet1-Unnamed_945

Genes (25): CHTF18 FRK MAF1 MEX3C MMP9 NR2F1 P4HA2 PDK4 PIP5K1C PLA2G6 POR PRKCD PRKCI RAD51D RIMKLA ROCK1 SGK1 SP2 SP9 SUB1 TEFM TRIB1 YES1 ZNF143 ZNF567
Column: 12864_2024_10508_MOESM4_ESM.xlsx-Sheet1-Unnamed_946

Genes (25): CIITA FRMPD4 MAFG MEX3D MMRN1 NR2F6 P4HA3 PDPK1 PIP5KL1 PLA2G7 POSTN PRKCE PRKCQ RAD54B RIOK1 ROCK2 SGK2 SP7 SPATA24 SULT4A1 TESC TRIB2 YTHDC2 ZNF165 ZNF568
Column: 12864_2024_10508_MOESM4_ESM.xlsx-Sheet1-Unnamed_947

Genes (25): CKMT1A FRRS1 MED8 MFNG MNAT1 NRL PAICS PDXK PJA1 PLAT PPCDC PRKCH PRKCZ RAD54L RIOK2 ROR1 SHPRH SPDEF SPDL1 SUMF1 TFPI TRIO ZNF175 ZNF572 ZRANB3
Column: 12864_2024_10508_MOESM4_ESM.xlsx-Sheet1-Unnamed_948

Genes (25): AARS2 CLK3 FSTL1 MEIS3 MGAT5 MOCOS NTHL1 PAK2 PEAK1 PJA2 PLAU PPIP5K1 PRKCI PRKD1 RALA RIOK3 ROR2 SIK1 SPDYA SPHK1 SUMF2 TG TRIT1 ZNF18 ZNF577
Column: 12864_2024_10508_MOESM4_ESM.xlsx-Sheet1-Unnamed_949

Genes (25): ABCB10 CLK4 FSTL4 MEOX2 MGAT5B MORC1 OVOL1 PAK3 PFKFB1 PKDCC PLBD2 PPIP5K2 PRKCQ PRKDC RALB RIPK1 ROS1 SIK3 SPDYC SPI1 SYN1 TGFA TRPM6 ZNF180 ZNF583
Column: 12864_2024_10508_MOESM4_ESM.xlsx-Sheet1-Unnamed_950

Genes (25): ABCB6 CLP1 FSTL5 MGP MMP12 MORC2 PAK4 PATZ1 PFKFB2 PKMYT1 PLCB1 PPT1 PRKCZ PRKG1 RAN RIPK2 RP2 SLC22A4 SPHK1 SPIC SYN2 TGFB2 TRPM7 ZNF197 ZNF629
Column: 12864_2024_10508_MOESM4_ESM.xlsx-Sheet1-Unnamed_951

Genes (25): ABCB8 DDX17 FTH1 MGRN1 MNT MORC3 PAK5 PER3 PFKFB3 PKN2 PLCB2 PRELP PRKD1 PRKG2 RAP1A RIPK4 RPS6KA1 SLC22A5 SPI1 SPO11 SYP TGFB3 TTBK1 ZNF213 ZNF630
Column: 12864_2024_10508_MOESM4_ESM.xlsx-Sheet1-Unnamed_952

Genes (25): ABCC10 DDX23 FTHL17 MIB1 MORC4 MTERF3 PAK6 PFKFB4 PHOX2A PKN3 PLCB3 PRIM1 PRKDC PRKN RAP1B RIT1 RPS6KA2 SLFN11 SPNS1 SPTY2D1 SYT11 THG1L TTBK2 ZNF219 ZNF639
Column: 12864_2024_10508_MOESM4_ESM.xlsx-Sheet1-Unnamed_953

Genes (25): ABCC3 DDX27 FTO MICAL3 MOXD1 MXD3 PAM PFKL PITX3 PLA2G4A PLCB4 PRKAA2 PRKG1 PRKX RAP2C RND1 RPS6KA3 SLK SPOPL SRA1 SYT9 THPO TTF2 ZNF23 ZNF641
Column: 12864_2024_10508_MOESM4_ESM.xlsx-Sheet1-Unnamed_954

Genes (25): ACADVL DDX28 FUS MICALL1 MPI MYF6 PAN3 PFKM PLA2G4E PLCD4 POLR2A PRKACA PRKG2 PRMT3 RAPGEF4 RND2 RPS6KA4 SMARCA1 SPRED1 SRCAP TAF1D TIAM1 TTK ZNF232 ZNF644
Column: 12864_2024_10508_MOESM4_ESM.xlsx-Sheet1-Unnamed_955

Genes (25): ACOT12 DDX39A FXN MICALL2 MPPE1 NABP2 PANK1 PFKP PLCE1 PLK2 POLR3F PRKACB PRKX PRMT5 RARS2 RND3 RPS6KA5 SMARCA4 SPRED2 SREBF2 TAF5 TIAM2 TTLL9 ZNF239 ZNF648
Column: 12864_2024_10508_MOESM4_ESM.xlsx-Sheet1-Unnamed_956

Genes (25): ACVR1B DDX4 FYN MICU1 MRE11 NEUROD4 PANK3 PGK1 PLCG1 PLK3 PRDX5 PRKAG1 PRMT5 PRMT6 RASEF ROCK1 RPS6KA6 SMARCA5 SPRY2 SSBP1 TARDBP TIMP1 TWF1 ZNF248 ZNF652
Column: 12864_2024_10508_MOESM4_ESM.xlsx-Sheet1-Unnamed_957

Genes (25): ADCY6 DDX46 FZD7 MICU2 MSH2 NFAT5 PANK4 PGK2 PLCG2 PLXNA1 PRKAG2 PRMT8 PRODH2 PSIP1 RASL10A ROCK2 RPS6KB1 SMARCAD1 SPTBN1 SSBP2 TARS2 TIMP2 TXK ZNF3 ZNF655
Column: 12864_2024_10508_MOESM4_ESM.xlsx-Sheet1-Unnamed_958

Genes (25): AKT2 DDX51 G2E3 MICU3 MSH6 NFYC PAPOLA PGS1 PLCH1 PLXNA2 PRKAG3 PRMT9 PRP4K RARG RASL10B ROR1 RPS6KB2 SMARCAL1 SQSTM1 SSBP3 TASP1 TMBIM6 TYK2 ZNF300 ZNF662
Column: 12864_2024_10508_MOESM4_ESM.xlsx-Sheet1-Unnamed_959

Genes (25): ATAD1 DGKQ GAD1 MID1 MSL2 NKX2-1 PAPOLG PHKG2 PLCH2 PLXNA4 PRKAR1A PRPF19 PRPS1 RASL11A RBL1 ROR2 RPS6KC1 SMC1A SRC SSBP4 TAT TMEM35A TYRO3 ZNF319 ZNF664
Column: 12864_2024_10508_MOESM4_ESM.xlsx-Sheet1-Unnamed_960

Genes (25): ATP13A2 DHX16 GAD2 MID2 MSMO1 NKX3-1 PAPSS1 PHLDA3 PLCL1 PLXNB1 PRKAR1B PRP4K PRTFDC1 RASL11B RELB ROS1 RPS6KL1 SMC1B SRCIN1 ST18 TBC1D22A TMPRSS3 UBA1 ZNF322 ZNF667
Column: 12864_2024_10508_MOESM4_ESM.xlsx-Sheet1-Unnamed_961

Genes (25): ATP1A3 DHX29 GADL1 MIPEP MSRB2 NKX6-2 PAPSS2 PHYH PLCL2 PLXNB3 PRKAR2A PRPF8 PSKH1 RASL12 RFX1 RP2 RRAGA SMC2 SRGAP2 STAT1 TCF3 TNFAIP8 UBA2 ZNF329 ZNF668
Column: 12864_2024_10508_MOESM4_ESM.xlsx-Sheet1-Unnamed_962

Genes (25): ATP2A2 DHX34 GAK MIS18A MSRB3 NPAS1 PARK7 PHYKPL PLCXD3 PLXNC1 PRKAR2B PRSS12 PSMC1 RBKS RNF10 RPS6KA1 RRAGB SMC3 SRI STAT3 TCF4 TNFSF11 UBA6 ZNF333 ZNF683
Column: 12864_2024_10508_MOESM4_ESM.xlsx-Sheet1-Unnamed_963

Genes (25): BCS1L DHX38 GALK1 MKRN1 MTA3 NR1I3 PARP1 PI4K2A PLCZ1 PML PRKCA PRSS16 PSMC2 RECQL5 RPS6KA2 RRAGD RUVBL2 SMC5 STAM STAT4 TCL1A TNFSF13 UBE2A ZNF34 ZNF704
Column: 12864_2024_10508_MOESM4_ESM.xlsx-Sheet1-Unnamed_964

Genes (25): BRSK1 DHX57 GALNT1 MKRN3 MTF2 NR2E1 PARS2 PI4K2B PLD1 PMVK PRKCB PRSS2 PSMC6 REM1 RPS6KA3 RRAS2 SCRT1 SMCHD1 STAP1 STAT5A TDG TNFSF13B UBE2B ZNF35 ZNF711
Column: 12864_2024_10508_MOESM4_ESM.xlsx-Sheet1-Unnamed_965

Genes (24): CAMK1 DMPK GALNT2 MLLT10 MTG2 NR2F1 PBK PICALM PLD2 PNCK PRKCD PRSS22 PSTK RERG RPS6KA4 RRM1 SHOX2 SMG1 STAT1 STAT5B TNFSF14 UBE2C ZNF354A ZNF713
Column: 12864_2024_10508_MOESM4_ESM.xlsx-Sheet1-Unnamed_966

Genes (25): CARNS1 DNAH1 GALNT3 MME MTHFD2 NR2F6 PC PIF1 PLG PNMT PRKCE PRSS23 PTK2 RERGL RPS6KA5 RTCA SNRK SOX4 STAT3 STN1 TDO2 TNFSF4 UBE2D2 ZNF358 ZNF75D
Column: 12864_2024_10508_MOESM4_ESM.xlsx-Sheet1-Unnamed_967

Genes (25): CCT3 DNAJA4 GALNT4 MMEL1 MTMR3 NRL PCCA PIK3C2A PLPP2 PNP PRKCH PRSS33 PTK7 RFC1 RPS6KA6 RTCB SNRNP200 SP1 STC2 STOX1 TEK TNNI3 UBE2D4 ZNF362 ZNF764
Column: 12864_2024_10508_MOESM4_ESM.xlsx-Sheet1-Unnamed_968

Genes (25): CCT4 EARS2 GAP43 MMP11 MTMR4 OVOL1 PCK1 PIK3C2B PLPP3 PNPLA3 PRKCI PRSS35 PTPA RFC2 RPS6KB1 RUNX1 SPAST SPRTN STOM STOX2 TENM1 TOM1L1 UBE2E2 ZNF382 ZNF770
Column: 12864_2024_10508_MOESM4_ESM.xlsx-Sheet1-Unnamed_969

Genes (25): AFG2A CCT5 ENTPD4 GART MMP13 MTPAP PATZ1 PCK2 PIK3C2G PLPP4 PODN PRKCQ PRSS36 PYGL RFC4 RPS6KB2 RUNX2 SREBF1 STOML2 STRBP TENM2 TOR1AIP1 UBE2E3 ZNF384 ZNF771
Column: 12864_2024_10508_MOESM4_ESM.xlsx-Sheet1-Unnamed_970

Genes (25): AFG2B CCT7 ENTPD5 GATA2 MMP15 MTR PCYOX1 PER3 PIK3C3 PLPP5 POFUT1 PRKCZ PRSS37 PYROXD1 RFC5 RPS6KC1 RUNX3 STAT6 STRADA SUB1 TENM4 TOR1AIP2 UBE2F ZNF404 ZNF777
Column: 12864_2024_10508_MOESM4_ESM.xlsx-Sheet1-Unnamed_971

Genes (25): CDK11B EPHA8 GATA3 MMP16 MUL1 PDE10A PHOX2A PIK3CA PLPP7 POFUT2 PRKD1 PRSS50 QRSL1 RFK RPS6KL1 RUVBL1 SPEG STRIP1 SUPT6H TBR1 TERF1 TREM2 UBE2G2 ZNF526 ZNF782
Column: 12864_2024_10508_MOESM4_ESM.xlsx-Sheet1-Unnamed_972

Genes (25): CDK17 ERCC2 GATA4 MMP17 MUS81 PDE11A PIK3CB PITX3 PLPPR4 POGLUT1 PRKDC PRSS53 QSOX1 RHEB RRAGA RYK SPG7 STX17 SUZ12 TBX1 TERT TRH UBE2H ZNF558 ZNF79
Column: 12864_2024_10508_MOESM4_ESM.xlsx-Sheet1-Unnamed_973

Genes (25): CHD4 ERN2 GATA5 MMP19 MYCBP2 PDE2A PIK3CD PLPPR5 POLA1 POLR2A PRKG1 PRSS56 RAB10 RHEBL1 RRAGB SAR1A SPHK1 STX8 SWAP70 TBX2 TFAP2B TRIB1 UBE2I ZNF565 ZNF792
Column: 12864_2024_10508_MOESM4_ESM.xlsx-Sheet1-Unnamed_974

Genes (25): CHD8 FARSA GATA6 MMP2 MYL1 PDE4B PIK3CG PM20D1 POLB PPARG PRKG2 PRSS57 RAB12 RHOA RRAGD SARS2 SPO11 SUDS3 SYCP1 TBX6 TFAP2E TRIB2 UBE2K ZNF575 ZNF81
Column: 12864_2024_10508_MOESM4_ESM.xlsx-Sheet1-Unnamed_975

Genes (25): CHTF18 FGR GATAD2B MMP20 MYL10 PDE4D PIK3R4 PM20D2 POLD3 PRDX5 PRKX PRSS58 RAB14 RHOB RRAS2 SBK1 SRC SUFU TAF1 TCF7 TFF3 TRIO UBE2R2 ZNF579 ZNF84
Column: 12864_2024_10508_MOESM4_ESM.xlsx-Sheet1-Unnamed_976

Genes (25): CIITA GATC GBE1 MMP24 MYL4 PDE6H PIKFYVE PMPCB POLG PRP4K PRSS8 RAB15 RAG1 RHOBTB1 RRM1 SCYL2 SRCAP SUMO2 TAF13 TEAD3 TFG TSC1 UCK1 ZNF599 ZSCAN20
Column: 12864_2024_10508_MOESM4_ESM.xlsx-Sheet1-Unnamed_977

Genes (25): CKMT1A GBP1 GCLC MMP25 MYL9 PDGFRA PIM2 PMS1 POLL PRPS1 PRTN3 RAB17 RAG2 RHOBTB3 RTCA SCYL3 SRL SUMO3 TAF1B TERF2 TFRC TSC2 UCK2 ZNF614 ZSCAN29
Column: 12864_2024_10508_MOESM4_ESM.xlsx-Sheet1-Unnamed_978

Genes (25): CLK3 GBP2 GRK1 MMP27 MYLIP PDGFRB PIM3 PMS2 POLM PSAP PSEN1 RAB19 RARG RHOD RTCB SEPHS1 SRP54 SV2A TAF1C TFAP4 TG TSHB UGDH ZNF623 ZXDC
Column: 12864_2024_10508_MOESM4_ESM.xlsx-Sheet1-Unnamed_979

Genes (24): ACTN4 CLK4 GCAT GSK3A MMP28 MYO9A PDIK1L PIP4K2A PNLDC1 POLN PSEN2 PSKH1 RAB1A RBL1 RHOG RUNX1 SRPK2 SYK TAF1D TFDP1 TGFB2 TSLP UHMK1 ZNF672
Column: 12864_2024_10508_MOESM4_ESM.xlsx-Sheet1-Unnamed_980

Genes (25): AJUBA CLP1 GCH1 GUK1 MMP7 MYOF PDK2 PIP4K2B PNLIP POLR1A PSKH1 PSMB4 RAB20 RELB RHOH RUNX2 SGK1 STK10 SYN1 TAF2 TGFB3 THAP11 TSPAN13 ULK1 ZNF691
Column: 12864_2024_10508_MOESM4_ESM.xlsx-Sheet1-Unnamed_981

Genes (24): APEX1 DDX17 GCK HIPK4 MMP8 MYT1L PDK3 PIP4K2C PNLIPRP2 POLR1B PSMB10 PSMC1 RAB21 RFX1 RHOJ RUNX3 SGK2 STK11 SYT11 TAF4 TGFBI TWIST1 ULK2 ZNF692
Column: 12864_2024_10508_MOESM4_ESM.xlsx-Sheet1-Unnamed_982

Genes (25): ARL2BP DDX23 GCKR HKDC1 MMP9 NANOS1 PDK4 PIP5K1A PNLIPRP3 POLR2B PSMB11 PSMC2 RAB22A RHOQ RNF10 RUVBL1 SHPRH STK17A SYTL2 TAF4B TGM1 UBE2O UHRF1 ULK4 ZNF7
Column: 12864_2024_10508_MOESM4_ESM.xlsx-Sheet1-Unnamed_983

Genes (25): ASCL4 DDX27 GCM1 HLTF MMRN1 NAPEPLD PDPK1 PIP5K1B PNPLA3 POLR2E PSMB4 PSMC6 RAB23 RHOT1 RUVBL2 RYK SIK1 STK17B SYTL3 TAF7 THAP1 UBE2Z UPF1 USF1 ZNF76
Column: 12864_2024_10508_MOESM4_ESM.xlsx-Sheet1-Unnamed_984

Genes (25): ATF2 DDX28 GDA HSP90AB1 MNAT1 NAXE PDXK PIP5K1C PNPLA6 POLR2J PSMB6 PSTK RAB26 RHOU SAFB SAR1A SIK3 STK24 SYTL4 TAF9 THAP7 UCHL5 USF2 UXS1 ZNF768
Column: 12864_2024_10508_MOESM4_ESM.xlsx-Sheet1-Unnamed_985

Genes (25): ATMIN DDX39A GEM HSP90B1 MOCOS NBR1 PEAK1 PIP5KL1 PNPLA8 POLR3A PSMB7 PTAFR RAB27A RHOV SARS2 SCRT1 SLC22A4 STK26 SYTL5 TAL1 THG1L UMODL1 VCP ZBTB1 ZNF786
Column: 12864_2024_10508_MOESM4_ESM.xlsx-Sheet1-Unnamed_986

Genes (24): ATOH7 DDX4 GEN1 HSPA6 MORC1 NCALD PFKFB1 PIRT POLG POLR3H PSMC1 PTCH1 RAB27B RIMKLA SBK1 SHOX2 SLC22A5 STK3 TAF7 TARDBP TIGIT VPS4B ZBTB14 ZNF821
Column: 12864_2024_10508_MOESM4_ESM.xlsx-Sheet1-Unnamed_987

Genes (25): BCL10 DDX46 GGTA1 HSPD1 MORC2 NCS1 PFKFB2 PITPNM1 POMGNT2 PON1 PSMD14 PTK2 RAB28 RIOK1 SCYL2 SIRT3 SLFN11 STK31 TAF9 TBL1XR1 TIMM8A URI1 VRK1 ZBTB17 ZNF853
Column: 12864_2024_10508_MOESM4_ESM.xlsx-Sheet1-Unnamed_988

Genes (25): BCL6B DDX51 GHSR ILK MORC3 NDUFS7 PFKFB3 PKDCC POMT1 PON2 PSMD7 PTK7 RAB29 RIOK2 SCYL3 SLK SLTM STK32A TANK TBPL1 TIRAP USP14 VRK2 ZBTB24 ZNF891
Column: 12864_2024_10508_MOESM4_ESM.xlsx-Sheet1-Unnamed_989

Genes (25): BNC1 DGKQ GIMAP2 IRAK1 MORC4 NEBL PFKFB4 PKMYT1 POMT2 PON3 PTAR1 PTN RAB2A RIOK3 SEPHS1 SMARCA1 SMG7 STK32B TAX1BP1 TBPL2 TKT USP6NL VRK3 ZBTB25 ZSCAN10
Column: 12864_2024_10508_MOESM4_ESM.xlsx-Sheet1-Unnamed_990

Genes (24): BRD8 DHX16 GIMAP4 IRAK3 MOXD1 NECAB1 PFKL PKN2 POP1 PORCN PTEN PTPA RAB30 RIPK1 SMARCA4 SOX4 STK32C TBC1D13 TBX10 TLK2 UTS2 VWA8 ZBTB32 ZSCAN25
Column: 12864_2024_10508_MOESM4_ESM.xlsx-Sheet1-Unnamed_991

Genes (25): CALCOCO1 DHX29 GIMAP6 IRAK4 MPI NEIL1 PFKM PKN3 POP4 PPAT PTK2 PTPRF RAB31 RIPK2 SGK1 SMARCA5 SP1 STK33 TBC1D30 TBX15 TLR10 UTS2B WARS2 ZBTB39 ZSCAN30
Column: 12864_2024_10508_MOESM4_ESM.xlsx-Sheet1-Unnamed_992

Genes (24): CASP8AP2 DHX34 GIMAP8 KIF15 MPPE1 NEIL2 PFKP PLA2G4A POP7 PPIL2 PTK7 PTPRS RAB33A RIPK4 SGK2 SMARCAD1 SREBF1 STK35 TBC1D7 TBX18 TLR2 VAV1 WEE1 ZBTB48
Column: 12864_2024_10508_MOESM4_ESM.xlsx-Sheet1-Unnamed_993

Genes (24): CC2D1A DHX38 GIMD1 KIF1A MRE11 NEIL3 PGD PLA2G4E PP2D1 PPIP5K1 PTP4A1 PYGL RAB37 RIT1 SHPRH SMARCAL1 STAT6 STK36 TBX19 TCERG1 TLR3 VAV2 WEE2 ZBTB7B
Column: 12864_2024_10508_MOESM4_ESM.xlsx-Sheet1-Unnamed_994

Genes (24): CCAR2 DHX57 GIT1 KIF22 MSH2 NEK6 PGK1 PLCB1 PPA1 PPIP5K2 PTP4A2 QRSL1 RAB38 RND1 SIK1 SMC1A STK39 TBR1 TBX20 TCERG1L TLR4 VCP WNK2 ZBTB8B
Column: 12864_2024_10508_MOESM4_ESM.xlsx-Sheet1-Unnamed_995

Genes (24): CDX2 DMPK GIT2 KIF23 MSH6 NELL1 PGK2 PLCL1 PPA2 PRDM1 PTPA RAB10 RAB39A RND2 SIK3 SMC1B STK4 TBX1 TBX21 TCF21 TMCC1 VEGFA WNK3 ZFP90
Column: 12864_2024_10508_MOESM4_ESM.xlsx-Sheet1-Unnamed_996

Genes (24): CEBPE DNAH1 GK KIF24 MSL2 NELL2 PGS1 PLCL2 PPEF1 PRDM10 PTPDC1 RAB12 RAB3B RND3 SLC22A4 SMC2 STK40 TBX2 TBX22 TCF3 TMCC3 VEGFC WNK4 ZGPAT
Column: 12864_2024_10508_MOESM4_ESM.xlsx-Sheet1-Unnamed_997

Genes (24): CEBPZ DNAJA4 GLCE KIF27 MSMO1 NEURL1 PHGDH PLCZ1 PPEF2 PRDM12 PTPMT1 RAB14 RAB3C RNLS SLC22A5 SMC3 STKLD1 TBX3 TBX6 TCF7L2 TMEM192 VEGFD WRN ZIC1
Column: 12864_2024_10508_MOESM4_ESM.xlsx-Sheet1-Unnamed_998

Genes (24): CIRSR EARS2 GLDC KIFC2 MSRB2 NEURL1B PHKG2 PLEK PPM1A PRDM13 PTPN1 RAB15 RAB40C ROCK1 SLFN11 SMC5 STRADA TBX4 TCF7 TCIRG1 TMEM266 VIL1 WRNIP1 ZIC4
Column: 12864_2024_10508_MOESM4_ESM.xlsx-Sheet1-Unnamed_999

Genes (24): CNOT7 ENTPD4 GLE1 KIFC3 MSRB3 NEURL3 PHYH PLEK2 PPM1B PRDM14 PTPN11 RAB17 RAB43 ROCK2 SLK SMCHD1 STRADB TBX5 TCL1A TEAD3 TMEM38A VIP XRCC2 ZMPSTE24
Column: 12864_2024_10508_MOESM4_ESM.xlsx-Sheet1-Unnamed_1000

Genes (24): CREB3 ENTPD5 GLI1 LATS1 MTA3 NFS1 PHYKPL PLEKHA1 PPM1H PRDM15 PTPN13 RAB19 RAB5C ROR1 SMARCA1 SMG1 STYK1 TCEA2 TCL1B TELO2 TMEM38B VPS9D1 XRCC6 ZNF10
Column: 12864_2024_10508_MOESM4_ESM.xlsx-Sheet1-Unnamed_1001

Genes (24): CREB3L4 EPHA8 GLI2 LCK MTF2 NFU1 PI4K2A PLEKHA2 PPM1J PRDM16 PTPN14 RAB1A RAB6A ROR2 SMARCA4 SNRK SUCLA2 TCF12 TCP1 TERF2 TMEM43 VTI1B XYLB ZNF133
Column: 12864_2024_10508_MOESM4_ESM.xlsx-Sheet1-Unnamed_1002

Genes (24): CREBL2 ERCC2 GLI3 LIG4 MTG2 NFX1 PI4K2B PLEKHA4 PPM1L PRDM2 PTPN18 RAB20 RAB6B ROS1 SMARCA5 SNRNP200 SUCLG2 TCF15 TEP1 TFAP4 TMEM79 WDR48 YARS2 ZNF134
Column: 12864_2024_10508_MOESM4_ESM.xlsx-Sheet1-Unnamed_1003

Genes (24): CRYM ERN2 GLIS3 LIMK1 MTHFD2 NFXL1 PIF1 PLEKHA5 PPME1 PRDM4 PTPN20 RAB21 RAB7A RP2 SMARCAD1 SOAT1 SWAP70 TCF21 TERF2IP TFDP1 TNFAIP3 WDR81 YES1 ZNF143
Column: 12864_2024_10508_MOESM4_ESM.xlsx-Sheet1-Unnamed_1004

Genes (23): DEAF1 FARSA GLRA1 MTMR3 NID1 PIK3C2A PLEKHA8 PPP1CC PRDM5 PTPN21 RAB22A RAB7B RPS6KA1 SMARCAL1 SPAST SYK TCF23 TEX14 THAP11 TNFSF11 WDR91 YTHDC2 ZNF165
Column: 12864_2024_10508_MOESM4_ESM.xlsx-Sheet1-Unnamed_1005

Genes (23): AFG2A DNAJB1 FGR GLRA2 MTMR4 NID2 PIK3C2B PLK2 PPP2CA PRDM6 PTPN22 RAB23 RAB8A RPS6KA2 SMC1A SYN1 TCF3 TFEB TNFSF18 TWIST1 WDTC1 ZNF175 ZRANB3
Column: 12864_2024_10508_MOESM4_ESM.xlsx-Sheet1-Unnamed_1006

Genes (24): AARS2 AFG2B E2F1 GATC GLRA3 LONP1 MTPAP NIM1K PIK3C2G PLK3 PPP2CB PRDM7 PTPN23 RAB26 RAB8B RPS6KA3 SMC1B SYN2 TCF4 TFRC TNIP1 UHRF1 WFDC1 ZNF18
Column: 12864_2024_10508_MOESM4_ESM.xlsx-Sheet1-Unnamed_1007

Genes (22): ABCB10 E2F8 GCLC MAP2K1 MTR NIN PIK3C3 PLOD1 PPP2R5A PRDM8 PTPN3 RAB27A RAB9A RPS6KA4 SMC2 SPEG SYN3 TCF7L1 THAP5 TNN UPF3A ZNF180
Column: 12864_2024_10508_MOESM4_ESM.xlsx-Sheet1-Unnamed_1008

Genes (24): ABCB6 EGR2 GLRB GRK1 MAP3K12 MUL1 NINL PIK3CA PLOD2 PPP2R5D PRDX6 PTPN4 RAB27B RAB9B RPS6KA5 SMC3 SPG7 TAOK1 TCF7L2 THAP7 TNNC1 USF1 WFDC2 ZNF197
Column: 12864_2024_10508_MOESM4_ESM.xlsx-Sheet1-Unnamed_1009

Genes (24): ABCB8 ELK4 GLRX3 GSK3A MAP3K5 MUS81 NKD1 PIK3CB PLPBP PPP3CA PRIM1 PTPN5 RAB28 RABL3 RPS6KA6 SMC5 SPHK1 TAOK3 TCFL5 THRB TNPO3 USF2 WFDC3 ZNF213
Column: 12864_2024_10508_MOESM4_ESM.xlsx-Sheet1-Unnamed_1010

Genes (24): ABCC10 ENY2 GLRX5 GUK1 MAP3K6 MYCBP2 NLK PIK3CD PLTP PPP3CB PRIMPOL PTPN9 RAB29 RAC1 RPS6KB1 SMCHD1 SPO11 TARS2 TDG TIAM1 TNS2 WFDC8 ZBTB1 ZNF219
Column: 12864_2024_10508_MOESM4_ESM.xlsx-Sheet1-Unnamed_1011

Genes (24): ABCC3 ESRRA GLTPD2 HIPK4 MAP4K1 MYL1 NLN PIK3CG PLXNA1 PPP3CC PRKAA2 PTPRA RAB2A RAC2 RPS6KB2 SMG1 SRC TBCK TDP1 TIMP1 TOP2A WFIKKN2 ZBTB14 ZNF23
Column: 12864_2024_10508_MOESM4_ESM.xlsx-Sheet1-Unnamed_1012

Paper: PMC11167949 (part 19 of 24)
